Paper: PMC4284402
Source: Rummagene, which extracts columns of genes from supplementary tables. Genes are given as human symbols even where the study used another organism, and not in the table's order.

Column: 2551.nxml--Gene; 2551.pdf-4-Gene
Caption: The associations between index SNPs at novel and known loci are presented in **Table 2**  Association of the top hits of stage 1 and stage 2 in East AsiansTMEM79HBS1L/MYB9q31.2PSMD13FADS2CYBAMYO9BG6PC2/ABCB11CDKAL1GCKANK1FN3K
Genes (9): ANK1, CDKAL1, CYBA, FADS2, FN3K, GCK, MYO9B, PSMD13, TMEM79

Column: supp_db13-1815_DB131815SupplementaryData.pdf-1-Gene
Caption: Supplementary Data
Genes (10): ANK1, CDKAL1, CYBA, FADS2, FN3K, GCK, MYO9B, PSMD13, SLC30A8, TMEM79

Column: supp_db13-1815_DB131815SupplementaryData.pdf-6-Unnamed_1
Caption: Supplementary Data
Genes (13): ANK1, ATP11A, CDKAL1, FN3K, G6PC2, GCK, HFE, HK1, MTNR1B, SLC30A8, SPTA1, TCF7L2, TMPRSS6

Column: supp_db13-1815_DB131815SupplementaryData.pdf-7-Unnamed_1
Caption: Supplementary Data
Genes (5): CYBA, FADS2, MYO9B, PSMD13, TMEM79
